Paper: PMC12049353
Gene lists read by software from the paper's tables and supplementary files (Rummagene). Names were converted to human gene symbols, whatever the organism studied; row order is not kept.

Column: 12672_2025_2462_MOESM2_ESM.xlsx-S1-Unnamed_1
Genes (1809): PRKCE TFDP1 UQCRC1 GTPBP6 TNFRSF1A NDUFA13 CPNE3 PAICS C9orf72 MRPL45 AK2 BID SPR APH1A HSDL2 LYRM4 AARS2 SPATA20 SLC25A42 ROMO1 CBR4 NAIF1 TFB2M ECH1 LIPT1 GCKR DLD MARK2 MRPS24 CCK DNA2 PC GDAP1 ABHD5 ACOT9 MRPL47 GPT2 SP1 PM20D1 NDUFB10 NOA1 TRAK1 CALM1 DHX30 MPC1 RAB40AL BCAP31 ABCD2 HARS2 ACCS SLC25A10 REXO2 GRPEL1 PDHB GLYAT OPA1 IDE CYP24A1 BBOX1 PTRH2 NEB PGRMC1 DIMT1 MTUS1 TRUB1 MARS2 SLC25A5 CASP8AP2 PET117 C8orf82 KAT2A PRKACA PCCB SCO2 PI4K2A GFER HAUS3 RGS2 SOX10 COQ7 ACLY PLIN5 PRKAA1 NME6 FZD5 ERBB4 NR4A1 PERM1 MAP1B IBA57 BAG3 ISCA2 AIFM1 UCP2 ANXA6 NDUFA7 SCO1 ZDHHC8 PDHA2 GRPEL2 DGUOK HTT CDK5 ERN1 POLG2 XPNPEP3 CAPN2 CEBPZOS CCL27 COX7A2L ULK1 TSPO PAM16 SLC9B2 IRF3 TBL1XR1 IL6 ABHD10 THRSP IFI27 AMACR APOO MRPL46 PPARGC1A VDAC3 CYB5R3 AKAP8 TRMU TAT MRPS7 ALKBH7 HADHA TMEM126B VDAC2 ACE HSD3B2 SLC44A1 VPS11 AK3 LRPPRC NDUFS4 NDUFB2 SLC25A18 BDH1 MISO1 MRPL23 TERT TACO1 MRPL18 MTFR1 CLUH ALDH2 SNN UQCR11 UCP3 AKAP10 SLC25A41 FATE1 MTOR METTL5 RHBDD1 PPIF IDH2 BCKDHB PINX1 ANGEL2 PPP1R15A USP30 MTHFS MRPS26 MYH14 GGCT SUOX RIPK1 PLA2G6 MLYCD MSRA TBK1 HSPE1 ARMCX1 OSBPL1A MRPS28 GSR PPP3CC ARIH2 HSPA4 AGPAT4 SLC25A37 SLC25A53 TEX10 MCCC1 TIMM23B BOLA3 SLC25A47 PIN4 CYP11A1 FASTKD2 NACC2 MAOA FUNDC2 LETM2 COX6A1 BCL2L11 GOT2 CTSL ARMC10 NMNAT3 BCKDK PRKCA CASP4 HTATIP2 GLDC CISD1 CAMK2A CHCHD5 SRC VASN SOD2 COX7B STX17 BLOC1S2 DND1 RDH13 UBE2L3 NR3C1 FASTKD5 HSPA13 CIDEA FABP1 FBXL4 DEGS1 SNPH GK2 PAGE4 PANK2 LTAP1 PARG C15orf62 RNF185 WDR26 ACSM3 NOL3 NGDN DCTPP1 NNT MAPK8IP1 POLQ CROT CEBPA MTX3 TMEM126A MMP1 PPM1B RPS3 ATG4D BRI3BP SGK1 DHODH NDUFA10 SLC25A29 COX20 ACACA FEN1 OGDHL IFI6 MAOB YJEFN3 MIEF2 GHITM AQP8 CYC1 ALDH1L1 PNPT1 CRLS1 SETD9 YRDC DCAF8 ATG9B FYN MYH7 ASB9 H6PD KDR ATAD3C CAMKK2 SLC22A4 ATCAY DBI LACTB ALDH7A1 ACOT12 GABPB1 SLC39A8 ATP2A1 YME1L1 NDUFV3 KRAS NDUFAF2 ADCY10 HSPA5 SIAH3 NADK2 HMGCS2 MRPL27 PTCD3 ACAD8 DUSP21 MRPL1 MSRB2 DCAKD PPP1CC TFAM NDUFV1 ACO2 TRIAP1 CMC2 CDS2 CCR7 PDHX TP63 FGR MIX23 SDS PLAUR MTFR2 AMMECR1 TGS1 YWHAE SLC25A27 MAP1LC3A STXBP1 NUDT19 MRPL43 GPN1 OSGEPL1 LONP1 HINT2 UBA1 AGMAT ECHDC3 ECHDC1 ABCB7 PACS2 CSNK2A2 C14orf119 MMAA MRPS18B NGRN ARF5 SLC25A30 MMADHC SDSL HEBP2 FNIP1 TIMM23 TMPRSS2 PYCARD COX15 PPM1K SPATA19 PPRC1 MPV17L2 PARS2 MPC2 CKMT1A TGM2 CHCHD1 GUK1 ELAVL1 CNR1 AFG3L2 UBC NUBPL EPHA4 COX7A1 NDUFAF1 NDUFA8 LIG3 SPATA18 MTERF1 SCP2 SPRYD4 C19orf12 PEX5 ARGLU1 TIMMDC1 SYNJ2BP CRY1 SLC25A24 THEM4 METTL8 TRIM14 RECQL4 AGXT SYNE2 SOD1 PUSL1 CLPP TMEM177 NUDT6 POU5F1B DIABLO BCL2A1 TRAK2 CDC37 TEFM MSTO1 PMPCB ACACB PDE12 TRAF6 ERCC6L2 DDX21 HCCS S1PR4 CLPX DHRS7B RNASEH1 ADH5 MRRF MAPK12 SPAST MRPL21 CCDC51 MRPL22 ACTR10 NARS2 BLOC1S1 LDHB AURKAIP1 TFRC SACS GLRX5 QTRT1 MSRB3 YWHAB HK1 CTNS AGPS OXSM BOK NIPSNAP1 BCL2L2 COMTD1 GPAT2 TCL1A NDUFB11 MRPL38 IDH3A SLC25A34 TP53AIP1 MRPL10 ETNPPL BAD TIMM21 STAT2 OCIAD2 UBL5 DYNLL1 ME2 TDRKH ZBED3 NIPSNAP3A WDR81 CASP8 SNAP29 PTS PRSS35 JTB TDRD7 AGBL4 MGME1 CAV2 MRPS25 CLPB LDHAL6B STAP1 MICU3 MAPK11 CYB5B MRPL16 IDH1 CEP89 CYBA ASPNAT OAS1 PSMD10 HSD17B12 DDX28 GFM1 METTL4 MRPS22 COX6B2 TMLHE PIN1 COX17 IDH3G ARAF FASTKD4 STARD13 ATPAF2 NAPG SLC22A5 SESN2 TFAP2C BDNF PNPLA8 COX7A2 ACOT11 HCFC1 NDUFB1 NDUFAF7 ZDHHC6 ACAD9 CTTN SLIT3 HINT3 PABPC5 TYMS MOAP1 SIRT4 CAMKMT WDR35 TLE6 MARK1 SLC25A4 AKT3 SFXN2 SLC27A1 PHB1 TMEM65 MOCS1 SLC34A1 ATG7 SERHL2 MRS2 PDSS1 FANCG MRPL3 C1QBP TMEM70 DHTKD1 SDHAF1 BRD8 MRPS11 MAPK1 MAP1LC3C SIRT2 PGR RNF41 MAPK9 HAO2 NDUFA5 TOMM40 PID1 GSTZ1 RPS6KA6 PCCA DNM2 ACSL6 PCTP MRPL12 CYB5A UQCRH ARMC1 TTC19 AFG2A GSTP1 GNPAT THOP1 HSPA1A TMEM135 UQCC4 GLYCTK LYPLAL1 FLAD1 FLVCR1 ABCF2 PLSCR3 LETMD1 VHL MTERF3 ECI2 NDUFA12 ABCA9 ALOX12 PEX11B PIP5KL1 ACAA2 EPHX2 SLC25A14 ABCD3 PDPR ATG2B FAM185A CYP1A1 GCK COQ2 TMX2 ADAM28 HSPD1 TRIM39 SRI YWHAH GLRX2 SLC25A12 SDHD CLIC4 ABHD11 FUS ACSF2 PLA2G4C ACADM ACSL5 SH3BP5 HGF ARID4B NDUFS2 SECISBP2 CHCHD6 TXNRD1 NDUFS6 PDHA1 NCOA2 DIP2A FOXRED1 SQSTM1 AGK HIGD2A ATF2 PTCD2 CASP9 MTIF2 SUPV3L1 ZNF205 ZBTB6 CAMK4 MRPL20 GLYATL1 GABARAPL1 MRPS12 METTL15 ALDH6A1 TIMM44 ADORA2A MGARP JARID2 AKR7A2 BCO2 NOC3L NIT1 AP3B1 TK2 EFHD1 NTHL1 EP300 RSAD1 SLC8B1 HRK CHCHD10 FH SLC2A1 OGG1 RAF1 AKAP1 RAB38 FAHD1 G0S2 ARMCX2 MRPS14 GNRH1 ECHDC2 PARP1 ACBD6 IMMT SLIRP SLC25A3 RMND1 PINK1 KANK2 DNAJC30 TIMM22 NDUFC1 CPT1A CASP1 NDUFS3 SLC25A21 LEPROT CMC1 NAGS RAB3A SMIM20 RPS6KB1 ABCB8 DLAT UQCRC2 GCDH C10orf67 GABPA HSD17B4 HIBCH FASTKD1 MFF COA1 CISD3 MRPL17 PPP2R3C YBEY NFKB1 SLC3A1 CHPT1 COX8A DNM1L HIF1A SUCLA2 HS1BP3 YWHAQ TMEM205 UQCC6 UQCRB CYCS TRAF3IP3 OXNAD1 MAPK3 PRELID1 NIPSNAP3B SLC25A16 COQ5 GPAA1 ACE2 TMEM14A SPTLC2 NCOR1 PRDX5 TXNRD2 MUTYH DCXR SLC19A3 HDHD3 NOX4 CYP2U1 ATAD1 ZFYVE1 VPS35 SPG7 PTRH1 ACAT2 MAPK8 SMDT1 MRPL48 TRNT1 GLUD1 RRM2B HEMK1 RNASEL TIMM8A ACSL1 OXCT2 COMT NDUFB7 COX10 PRMT6 PCBD2 ATG3 HEBP1 MRPS9 CXADR PPARGC1B PHYH POLDIP2 MACROD1 AIFM3 CHCHD7 PDSS2 CYP11B2 CLU CYP27A1 DYNLT1 ECHS1 ISCU NDUFS7 OPA3 GTPBP8 TCAIM VAMP1 GPX1 MIMS1 SARS2 MRPL2 OMA1 COA3 XAF1 BAP1 VPS13D MX1 ALDH1L2 OPTN SLC25A25 LMAN1 DAOA MAPT RNF31 TXNRD3 AGTR1 ATG9A PLA2G4A GOLPH3 SFXN1 CS NCSTN PYCR1 NOS1AP MPV17 MRPL11 MTERF4 SFN PLEKHN1 SFXN4 EXOG TRAF3 AZIN2 ECSIT COXFA4L3 CRYZ TOMM20 METAP1D STK11 RELA ALB ATG13 CAPN1 FADS1 OLFM4 PRDX4 ABCG1 VPS13C CYB5R1 TSFM MCEE CLIC1 GJA1 MYEF2 RAB24 ARSB SLC25A23 PTPN11 RHOT1 CYP27B1 BPHL TUSC2 COX7B2 TMEM186 MLLT11 D2HGDH OXA1L SDHA C6orf136 PFDN4 DUSP18 SLC25A31 NPEPPS MRPS15 SAMM50 MTFMT DNAJC19 COQ10A CREBBP MDH2 MRPS17 RAD51 BMF CWC15 AKT1 PGS1 MTERF2 MRPS18C GPS2 HADH GLS2 ATG14 CASP7 MAP2K2 PLA2G4F STOML2 RBFA ASS1 FPGS ATG12 TPPP CHD9 LIAS TLR3 DLST NRGN PYROXD2 YKT6 PNPO SPIRE1 NT5M NDUFC2 MTFR1L NLN SLC25A13 AK9 SMCP DAP3 PARP9 HKDC1 APOOL CA5A ACP6 UCP1 HELZ2 MGST3 RAP1GDS1 LRRC59 IGF1 APEX2 ATPAF1 MRPS34 ALAS1 YWHAZ DNAJC5 DNM3 EARS2 PLN ALKBH1 RMDN1 HDAC3 PDK2 DNAJA3 WDR45 STOX1 NME3 LDHD PRDX2 SLC25A48 UXT MRPL37 C11orf65 CRTC3 BRINP3 MRPL55 DUT POLRMT DNAJC28 MYL10 PDPN MICU1 SLC25A38 MYOM2 KGD4 NCOA1 RAB11FIP3 RAB11FIP5 TOP3A CA5B ACADS HMGCL HSD3B1 CCM2 MRPS16 LARS2 TRMT1 COA4 NDUFB6 ALDH9A1 COQ6 TFAP4 CYBB TH ALKBH3 PDZD8 TXNIP DLGAP5 LPIN1 PIF1 DNAJC11 TIMM8B COX5A ACSL4 HAX1 TOMM40L ELAC2 DARS2 PI4KB PSEN1 FASTKD3 ANK2 ATG5 HIVEP1 JUN SLC8A1 BCKDHA PHYKPL XPC CYP27C1 SORD BAX COX6A2 MRPS31 CAT SLC25A39 BTD FKBP10 FKBP4 SLC25A51 STPG1 MFN2 NCOA6 HSDL1 MEF2A GOT1 UBL4B TFB1M HSPA1L BBC3 XRCC3 MTCH2 WWOX TFDP2 PRKAG3 NDUFB5 DAO COQ4 MCUR1 ME1 CLN8 COX14 ABCB10 FOXO1 NDRG4 TP53 CPT2 SLC25A46 NOS1 MMP9 TMEM14B TBL1X FLCN CABS1 ACSF3 NDUFS5 SLC25A2 MRPL33 SARDH ABCG2 DBT ACSM2B TRMT10A COX5B ENOSF1 FBXO7 NRP1 KCNJ11 COQ10B ACOT7 SLC25A44 CPOX ARMCX6 SOX4 FASN TRAP1 CNP PDE2A ADCK5 E2F1 GK CREB1 NUDT2 UNG GRSF1 ETFDH VCP CARM1 MRPS2 BCL2L1 LYPLA1 MCCC2 SLC25A43 UQCR10 IREB2 CTSK NDUFAF4 DNMT1 ESR2 PUS1 HSD17B8 TUFM GLUD2 CMC4 CPS1 TIMM50 BECN1 TIMM9 IRF7 ALAS2 DHFR OXCT1 TRMT5 MRPL9 CCAR2 CRAT TST FAHD2A TIMM17B FZD9 TIMM17A MTRFR COXFA4L2 PLGRKT RHOT2 MOBP PTPMT1 MRPS33 SNCA COQ9 LETM1 ZNF217 FECH RARS2 PPP2R1A NDUFB3 MRPL41 ABAT SLC44A2 NDUFA3 CRYAB CRTC1 TMEM143 NFKB2 BCL2 TARDBP ALDH5A1 BNIP3L TMEM8B ANXA1 VARS2 PGAM5 QRSL1 NUDT13 ANKRD37 NDUFA2 KMO ATP13A2 MRPL57 ETHE1 HCLS1 INF2 HPDL TRMT2B DNAJA1 GLOD4 SLC9A1 SLC25A11 MRPS30 CMPK2 OCIAD1 STAR RPUSD3 DDAH2 NBR1 HMGA1 TIMM10 CCNB1 NDUFA9 MTRF1 ABCB6 PTGES2 ADCK2 RMDN2 UBIAD1 NME1 CDK1 RB1 DNAJC15 NOX1 PKM PRKCD MRPL30 NDUFA11 SLC30A9 TRMT10C GUF1 MXD1 NDUFB8 TCHP HIF3A CBR3 ABHD4 BNIP3 LYRM9 MFN1 NLRP5 PDCD5 ALDH3A2 UQCC2 HIGD1A NSUN3 MGST1 POLG VRK2 HIP1R GZMB PRKAA2 COL7A1 BAK1 MRPL24 MRPL39 MAN2A1 SYBU YARS2 TMEM11 CYP2E1 SLC25A35 TICAM1 MRM1 FDX1 NDUFA1 TRMT61B BRAT1 GABARAP ZMIZ2 PRKAG2 DHRS4 MRPL19 GCSH CDK5RAP1 RAD51C ACOT13 SLC25A28 NUDT5 MRPL52 MAP1LC3B2 RPUSD4 PSMB4 FHIT TP53BP2 HSP90AB1 P2RY12 PNPLA4 APEX1 GSK3A MRPS21 PRIMPOL GCLM FOXO3 LYRM2 CHCHD2 DDIT3 MPV17L MTHFD1 NEU4 MRPL42 MRPL54 ACSS2 UBE2D3 FTH1 SDR39U1 CAV3 AVP TOMM5 TMEM102 MTCH1 PPM1E PPP1R13B RTN4IP1 ARRB2 TRIM31 NAMPT COA5 CRTC2 MRPL51 FAM124B LIPF AKT2 NDUFA6 RNF122 RUMY1 MRPS27 SLC35F6 UQCC1 NMT1 SUCLG2 DECR1 FDXR TIMM10B SREBF2 PEMT DGAT2 EXD2 NDUFAF5 SLC25A20 P2RY1 FAM162A CIDEB UROS GLS DHRS13 MRPL13 ACSS1 PPOX TTN GRHPR AMT ABHD8 MEF2C SMARCD3 GYG1 ARG1 RMDN3 ENY2 G6PD MRPL28 HJURP MRPL44 AIFM2 MED1 MTG1 CPT1C MDH1 IFIH1 RPS27A ETFB NOL6 MRPL36 THNSL1 DHRS1 PDK3 NT5DC3 WIPI1 MIEF1 SLC11A2 PET100 CASP14 TIMCC HAP1 SMURF1 FEZ1 NIF3L1 ECI1 CYP1B1 GSTK1 AGTR2 MCL1 FKBP8 MYO19 PLA2G2A PTEN SFXN3 ALDH18A1 FASTK NUDT1 SUCLG1 RHOU PPP3R1 FBXW7 HK2 SUGCT ACAA1 TSC2 TRMT10B MAFF MAPK14 GATM MTX2 TREM2 NDUFV2 ACSL3 HSD17B10 TUSC3 QDPR SDHB LRRK1 CASQ1 RNF186 PMPCA ATAD3A PDK4 BCS1L AASS BLID SERAC1 PPP2CA MPG SREBF1 AKR1B10 ARL2BP HIGD1B C15orf61 SHC1 SH3GLB1 TRUB2 EPAS1 PUS10 MRPS6 PHB2 COASY ERAL1 KCNJ8 AK4 AUH BIK NOD2 FIBP NDUFB4 ACOT1 NIT2 ISOC2 MRPS35 POU5F1 TOP1MT DNAJC4 MTIF3 C5orf63 LYRM7 MAP1S DISC1 MRPS23 AGTPBP1 NT5DC2 BNIP1 IAPP SLC25A45 IDI1 CAPN10 TYMP PLD6 SURF1 MUL1 C10orf88 RNASET2 DDHD1 DOK7 SLC25A22 GATC IFIT2 NGB MMAB BAG4 ATAD3B MCU RXRA PPP2CB TMBIM6 PRELID2 RAB29 BCAT2 KYNU TNRC18 SLC25A26 GPER1 SLC25A33 GPD2 IDH3B NDUFAB1 YWHAG SCCPDH TLR7 ACADL EHHADH STYXL1 DTYMK TNFSF10 PTGR3 HSP90AA1 MTM1 ATP7A FIS1 DDX6 NOL7 VWA8 WIPI2 COX16 MRPS10 HINT1 PCK1 MPST ATP7B ATXN3 GTPBP3 OAT OPRD1 MRPL35 ABHD6 SPATA7 DHX36 MTX1 MCAT UBA52 CARS2 MTG2 PRDX3 ADAP2 IVD ESRRA COX18 ALDH4A1 SLC25A32 IL1B LAP3 SLC25A36 MICALL2 COX4I2 SAE1 TOMM34 HSPA9 HAGH BOLA1 MRPL32 PTPN1 CREBZF MRPL40 LYN ACAT1 ISCA1 DCPS CLYBL SHMT2 COA6 CHPF MIMS2 PRKAB2 LYRM1 GTPBP10 GADD45GIP1 BCAT1 NSUN4 CHDH HMGN5 FARS2 ACADVL CYP2D6 PPP6C FAM110B TSTD1 SIRT5 WASF1 HLCS C2orf69 KLC2 RB1CC1 LACTB2 ACO1 AADAT DUS2 ACADSB DNLZ GCAT PRODH2 RNF144B NDFIP2 PXMP4 MRPL50 THG1L NEFL SPHKAP CASP2 SARM1 ACSS3 NDUFS1 IARS2 HDAC6 GLUL COX11 L2HGDH GSK3B MID1IP1 BSG PPP3CA GTF3C4 DHX32 GPAM UBE2J2 LGALS3 HOGA1 MTFP1 TOMM22 BAG5 ARG2 SLC25A40 NDUFB9 GBA1 HADHB ACBD3 ACAD10 SHARPIN PXMP2 MAVS GPX4 OGT DMPK TRIT1 TIMM13 IMMP2L MRPS5 HEATR1 PRKAB1 SIRT3 DHRS2 ATG2A DDHD2 UBB RNF5 MALSU1 POLB PCF11 MICU2 TXN2 ETFA SND1 ABCE1 CYP11B1 AGXT2 REEP1 LIG1 SMIM8 LRRK2 NRF1 COX6C SIRT7 CIAPIN1 DMGDH AIM2 SPNS1 CISD2 MTO1 DCK DDX1 SLC8A3 MACC1 OGDH COXFA4 ILF3 CREB3L4 TAMM41 BCL2L10 SFXN5 MTHFD2L GFM2 CCDC127 PICK1 HYKK MEF2D VDAC1 RAB32 UQCRQ PARK7 SIRT1 MLXIP ARMCX3 ACSBG2 IFIT3 DNM1 COX6B1 SLC25A1 RFK MAP1LC3B DDIT4 AHCYL1 PREPL NLRX1 MRPL49 ACSM2A NFU1 MTPAP MRPL14 ABLIM3 STARD3 PECR USP36 SLC4A5 NFS1 PPARA COX19 TMEM71 MX2 RPIA ENDOG NSUN2 HUWE1 ADHFE1 URI1 CAPRIN2 HSCB AIP CHCHD3 PITRM1 SDHC PRDX6 CCDC90B AMBRA1 MAPK10 MTHFD2 STOM CKMT2 SDHAF2 MRPL15 GABARAPL2 NMNAT2 VAT1 SLC2A4 WDR45B FOXK2 FUNDC1 COX4I1 P4HA1 GLYATL2 RIGI OTC HK3 GIMAP8 PPA2 UQCRFS1 MMP2 COQ3 MIPEP MYOC FDPS IRGM ME3 ELK3 GNE SNAP23 CHCHD4 SLC25A15 COA7 PNKP ABL1 ACSM1 SSBP1 HIBADH COX7C RSAD2 FXN STARD7 TP73 PERP DCN ABCD1 IMMP1L WDR93 NTSR1 OXR1 HPS4 COX8C CEND1 SLC25A19 SPHK2 ARL6IP5 PPP2R2B PDK1 SLC27A3 GRAMD4 ADCK1 OXLD1 NCBP1 BCL2L13 VPS13A GK5 MAP2K1 CDC25C ELK1 USP46 MECR GIT1 MTHFD1L NME4 SLC25A6 KLK6 WARS2 PNKD KIF1B USP48 PFDN2 RANBP2 ACAD11 PDP1 PCK2 NUDT9 CHKB ARL2 EYA2 PRKAG1 IKBKE TMEM14C CASP3 MRPL4 PPTC7 AGPAT5 HTRA2 IFI27L2 PMAIP1 ACSM5 PARL NDUFAF3 ALDH1B1 METTL17 NENF THEM5 MTRF1L IFI27L1 PDP2 MRPL34 PSEN2 NOS3 NR1D1 RAC2 MRPS18A

Column: 12672_2025_2462_MOESM3_ESM.xlsx-S1-Unnamed_1
Genes (1805): ACAT2 GADD45GIP1 DIABLO PPARGC1B HCCS ACSF2 MTIF3 MRPS22 HSCB NGB CASP3 MRM1 PTGES2 HAO2 MAPK8IP1 RAB11FIP3 MRPL14 LIG3 NGRN DYNLT1 PPA2 PDCD5 SPG7 PRKAB2 MGARP GLDC RHBDD1 METTL17 AKT1 SLC25A15 MAP2K2 PDK3 SERAC1 NCOA6 NOX4 CRTC2 FLVCR1 USP46 THRSP SPHKAP TBL1XR1 ZNF205 SYNJ2BP HIBCH BAX MPST KCNJ8 VPS35 HINT2 PPTC7 MYOC C14orf119 FASN YWHAE COA7 WIPI2 NDUFB7 CARM1 COQ6 GSK3B PLEKHN1 TUFM SH3GLB1 PACS2 GNRH1 P4HA1 TMLHE MAFF HDAC6 CASP2 NR1D1 CA5A COMT IDH3A UQCR11 SUPV3L1 FDX1 POU5F1B COX7B LRRC59 GUF1 PHYH PRKCE SOD2 DGAT2 PPIF VARS2 NUDT13 OTC C6orf136 ABCG1 THNSL1 STAR PTCD2 TRUB2 CHD9 YME1L1 FBXL4 CASP8AP2 ATG13 KGD4 GK2 NUBPL ACO2 ACOT9 MRPL15 FTH1 UBL4B SURF1 QTRT1 BCKDHA ZBED3 PDPN VDAC3 DTYMK PRKACA TSPO MMADHC GLYAT MTOR TIMM17B IVD MAVS RHOU TOMM40L SCO2 DCAF8 TIMM10 GFM1 ATG5 DNM3 AIFM3 MRPL11 OGDH MEF2C ECSIT HSPE1 MFN2 PRKCA IDE RIPK1 PIF1 WASF1 MRPL21 DNAJC4 ERBB4 FHIT SOD1 DMPK NDUFC2 CCDC51 ACACB CALM1 FPGS PHB2 CLIC4 FBXW7 MIPEP DIMT1 PLA2G4C TGS1 NSUN4 HK3 CKMT1A CKMT2 RAB11FIP5 LIPF SLC25A3 TCL1A SPR NLN PRELID1 TMEM186 ACCS MIEF2 ZDHHC6 SLC25A5 E2F1 PPP2CB CLYBL NOL7 COL7A1 PTS MRPS14 MRPS25 PNPLA8 OXNAD1 DDIT4 HJURP BIK SLC25A42 VCP ABHD5 GTPBP10 UQCRC1 L2HGDH CAPN10 NCOA2 GCLM CHCHD5 NCSTN PPP1CC HK1 SREBF2 CYCS SLC25A53 TREM2 ABHD10 SERHL2 JARID2 BAG3 GSK3A AK4 REXO2 HINT3 HEATR1 THEM5 QDPR GATM CREBZF ACSBG2 MAOB MRPS18C SH3BP5 COQ4 GCKR MRPL17 PRKAA1 TSTD1 CPT2 SLC25A41 CTSK NDUFV2 ULK1 FOXO1 POLB DHX30 GPX4 CCNB1 CIAPIN1 MRPL10 GLUD2 MISO1 BID MSRB3 ALDH5A1 SDHAF2 CAMKMT PID1 RMDN3 TGM2 HSPA1A WARS2 MTUS1 FOXO3 ALDH7A1 ALB MAN2A1 HOGA1 PPARA ACSS3 RNF186 MCU CPOX MTPAP ARMCX3 AKR1B10 SUGCT MRPS28 DAOA IGF1 SLC25A45 SLC25A38 DCXR MRS2 DNAJA1 GATC RANBP2 SNPH SECISBP2 MRPL45 SLC25A33 AKAP8 AGPS HIBADH PREPL ARMC1 AGK NOS1AP MYH14 SLC25A51 NDUFA12 FH RNASEL CRAT PRIMPOL PTCD3 GABARAPL2 GTPBP6 MAP1LC3C COA4 SLC25A21 MRPL32 MTFP1 NRF1 MCUR1 HSP90AB1 TLR7 APOOL RECQL4 AUH RBFA NOC3L ELK1 PLGRKT PNPT1 RAF1 FDPS SMIM8 CTSL TK2 MTFR2 DUSP21 C1QBP HSD17B8 MRPL34 ESRRA ZDHHC8 PMPCA DARS2 XPNPEP3 HIVEP1 SLC22A5 ATP7A DCAKD NDUFS2 ARG2 ACSL5 TAMM41 CRYZ PRDX5 MPV17L SLC25A11 STYXL1 AIFM2 TP73 UBC IDH3G SLC25A39 GTPBP3 UBE2D3 PCTP ABHD4 TOMM20 SYNE2 SIRT2 MRPS11 SLC25A43 GRPEL1 SLC25A2 NARS2 OXCT2 IDH2 COX16 RTN4IP1 AADAT CCDC90B AFG3L2 MCEE MRPL35 RRM2B MMP2 LYPLA1 NDUFA9 PPP2R2B GHITM LIPT1 MRPL1 NTSR1 KLC2 TH OSBPL1A PPP2CA UBA52 UQCC2 OXCT1 SFXN5 BBOX1 NDUFAF3 PDHB PFDN2 NIF3L1 BRI3BP FEZ1 TNFSF10 AGPAT4 PFDN4 NAPG ADORA2A MALSU1 CAV2 TFAM ACE EP300 MRPL36 HSDL2 OLFM4 LIG1 MTHFD2L MFN1 YWHAB GTPBP8 GCSH IL1B NDUFA13 GLUL SLC25A44 TIMM9 NDUFA3 CYC1 SLC25A1 GBA1 TRIT1 NMNAT3 CPT1A TMEM70 TACO1 BRD8 MARS2 HEBP2 ABCF2 PMAIP1 PGRMC1 DDX6 CAV3 GPAT2 MYEF2 HCLS1 GJA1 GSTZ1 LYRM9 BCL2L11 MRPL43 RNASET2 MRPL4 PINX1 MAP1S TIMM23B GPT2 CREB3L4 HSPA4 MAPK9 REEP1 MRPS33 NR4A1 VPS11 FUNDC2 TP53 NNT GPD2 RPS27A CEBPZOS S1PR4 CASP4 PDPR GFER PGAM5 OXLD1 OPA1 NOD2 TRMT1 SPATA20 AARS2 COA1 ARAF ACOT12 ABCB7 GABPB1 SOX10 HTT NDUFA8 MRPL47 VASN ADAP2 OGG1 ECHS1 CASP8 ACSM5 PDK1 MTERF4 FKBP8 PTGR3 MAP1LC3A NOS1 CCAR2 NDUFB4 LONP1 COX5B GIT1 DGUOK MRPL51 NRGN NME3 NDUFB8 IDH1 YBEY COX7A1 PARG COX11 THEM4 HIF1A LYRM7 MECR ABCE1 ACSM2A FANCG LYN NUDT19 HTATIP2 SUCLA2 CYB5B BTD RMDN2 RB1CC1 DCK ISCA2 GRHPR ANKRD37 TRIAP1 HEMK1 CAPN2 SLC8A3 MTRF1 SLC9B2 GPN1 DLST CHCHD10 SIRT1 TRIM14 CEBPA MTHFD1 PAICS POLG SPTLC2 RMDN1 TRUB1 ACACA IFIH1 CYB5A SLC2A1 MTX1 TMX2 MOBP BAP1 FASTKD2 RAB32 IFI27L2 ACSM1 BSG HTRA2 ROMO1 CAPN1 AKAP1 NDUFB2 GLS GK5 UBIAD1 PXMP4 ATG2A NOX1 NFKB2 MRPL2 ADCK1 MTFMT NDUFB3 MRPS2 MRPS12 FUNDC1 YWHAG AHCYL1 SLC3A1 LDHD MTHFD2 SESN2 MOCS1 SDHC TYMS HSDL1 NOS3 IL6 ENY2 LACTB2 BDNF ACOT1 SLC35F6 ANGEL2 COX6A2 MRPL20 WIPI1 RXRA TARDBP ACAA2 TXNRD3 CAMK2A SLC25A20 OGT NUDT6 STXBP1 MIMS2 PHB1 HMGCL NME1 PDZD8 DAO PDE12 HSD17B4 ISOC2 FAHD2A CSNK2A2 ACADSB RAB24 DNA2 SMCP ATCAY SFXN1 DISC1 ATG14 CASP14 DDHD2 NDUFAF1 FASTK BCAP31 ACOT13 UQCC6 MIEF1 STARD7 CDK5RAP1 SFXN3 GPS2 TMEM135 BDH1 PCF11 SLC25A10 PPP1R13B PTPN11 DHX32 ADCY10 ATP7B MRPS18B FAM110B SPNS1 TMPRSS2 CYP24A1 TRIM31 PICK1 HS1BP3 HIF3A ADHFE1 PPM1E STOML2 LTAP1 PRSS35 ACSS2 PPP3CA GSTK1 MICU2 UQCC1 FASTKD4 JUN ALDH4A1 NT5DC2 OCIAD2 KRAS CLPB TERT MRPL54 HRK HADH TRIM39 SLC25A16 YWHAH IRGM PCCA FOXK2 NEFL ACO1 DAP3 ACAA1 COX15 ARSB ALDH18A1 ARL2 EYA2 NDUFS6 CNR1 SPHK2 TIMM50 ABCD2 SLC25A6 METTL15 ALAS2 MRPL55 MRPL33 MLYCD DNAJC30 NDUFAF2 CHCHD4 PERM1 SLIT3 ABCD3 FAM124B ABL1 TLE6 VPS13A TIMM13 PYCR1 PRKAA2 SDSL EPHX2 CYBB KYNU PRKAB1 UQCRQ GPAM MRPS15 SLC2A4 NFS1 MRPL52 DUSP18 SLC25A12 UNG TFDP1 CTNS SACS HIGD1A CASP7 PTRH2 EFHD1 CBR3 AURKAIP1 PUS10 SHMT2 TMBIM6 SLC39A8 SDHD ALKBH7 PTPN1 COXFA4 MRPS6 BCL2L1 ALAS1 METAP1D ARMCX6 CLU G0S2 C10orf88 ATG12 GABPA CHKB TMEM14C NIT2 SLC25A31 ALDH9A1 TP53AIP1 MRPS21 PDP1 ARRB2 LMAN1 POLG2 UQCRH DNM1 ACADL OPRD1 TOP1MT ECH1 SCP2 EHHADH CCK GZMB NTHL1 AGXT2 CAPRIN2 NDUFA6 SUCLG1 MRPS27 SLC25A27 ALDH6A1 NDUFS1 COA5 METTL8 PAM16 NDUFB1 PLSCR3 IFI27 CYP11A1 AGMAT ARID4B BRINP3 MRPS31 NCOR1 NAGS COX17 KAT2A MTHFD1L RPUSD4 ACAD9 SLC25A35 DHODH HAUS3 MXD1 CYP2D6 SP1 RNASEH1 TEX10 NENF SLC34A1 PIN4 ALDH3A2 YRDC MMAA PITRM1 TRMT5 FGR RPS6KB1 FZD5 MRPL23 ARL6IP5 SPIRE1 ARMCX1 SAMM50 SLC25A40 MRPL50 RPS6KA6 BCKDHB COQ5 MEF2D TIMM17A ATAD1 SFXN2 NLRX1 SUCLG2 C9orf72 TSC2 SLC25A47 LEPROT ANXA6 ALDH1L2 COQ7 HADHA DDIT3 MICALL2 TRMT61B TNFRSF1A CDK5 NDUFA2 SLC25A24 GRSF1 USP48 CXADR DNMT1 PLA2G4A YARS2 SIRT3 ISCA1 PTRH1 LAP3 PEMT MED1 PCK2 SIRT5 MUL1 MPV17L2 HIGD2A DLAT PRMT6 PDK4 IMMP1L MFF ABHD8 NDUFB11 TFDP2 BAG4 ALDH1B1 ELK3 ATP13A2 GLRX5 PCBD2 COX19 SDR39U1 MRPL22 ENDOG NDUFAB1 NADK2 PLA2G2A LRRK1 TRMT10A MRPL24 NDFIP2 AQP8 CPT1C TXNIP DDHD1 DUT NPEPPS CASP9 ACSL4 HSPD1 ZMIZ2 BECN1 RMND1 COX14 ACADVL ACADM DDAH2 PUSL1 TMEM126A SLC44A2 SUOX KANK2 HIP1R PABPC5 SLC25A30 GABARAP DHRS2 CIDEA PGS1 NAMPT AIP HMGA1 TDRKH COX7A2L NDUFB9 AP3B1 SLC25A26 RAC2 GYG1 TIMCC HDAC3 BCL2L10 CHDH SLC25A46 MAPK3 ANK2 PCK1 TMEM71 ARMC10 SORD ILF3 TAT CYP1A1 GRPEL2 MRPL41 USP36 MRPL28 AMMECR1 C8orf82 AGXT HAGH NDUFS4 MX2 PDHX PM20D1 TBL1X MUTYH POLRMT DCN MAPT CDK1 DNM1L SDHAF1 GFM2 SPAST ATF2 MRPL46 MRPL44 PNPO ANXA1 ABCA9 RNF41 RAB29 C10orf67 PDP2 RGS2 SMURF1 PTEN NGDN EXOG ATG7 DNAJC28 CYBA FAM162A DEGS1 PPP3CC CEP89 MAPK11 TNRC18 TUSC2 DNAJC15 WDR45 MTX2 MTERF3 FNIP1 PRKAG3 IKBKE MAPK12 PLIN5 BCL2L13 OXR1 AGTPBP1 VDAC1 MCAT HUWE1 MIMS1 SNN CREBBP COQ9 NFKB1 AZIN2 TMEM102 RARS2 FATE1 SLC19A3 TRAF6 GLS2 NCOA1 NRP1 CABS1 ETNPPL VDAC2 ERN1 MACROD1 CTTN C15orf61 MRPS34 TTN GLOD4 VPS13D CRY1 OPA3 GABARAPL1 PET100 AMACR PRDX4 ECHDC2 MAP1B SHC1 LGALS3 RPS3 HGF HINT1 GLYATL2 MYOM2 ACAD11 BLOC1S1 CCM2 PXMP2 RAB38 HYKK AK3 LYRM2 TFAP4 IMMP2L GOT1 POLQ TRMT10B FLAD1 NUDT2 COQ10B XRCC3 MICU3 ELAVL1 CHCHD2 ME2 COX4I1 TMEM126B COA6 MTFR1L CYP1B1 COX6A1 TIMM8B CYP2E1 MTM1 ELAC2 CISD3 MSTO1 CDC37 NSUN3 MLLT11 ACSM3 AGTR2 HK2 PLA2G6 MAOA SLIRP NDUFS7 AMT NME4 TFRC PRDX3 KMO ADH5 PDK2 YWHAZ LARS2 TEFM RNF5 MTERF1 HSD3B2 IARS2 MRPS35 ARG1 STK11 LDHB SLC27A3 MTX3 ACSL6 FLCN GNE IRF3 LYRM1 MRPS10 VRK2 MTFR1 PRELID2 KIF1B BAG5 ACTR10 APOO AIM2 ACP6 MRPL27 PSEN1 COX5A HSD17B12 CWC15 SLC25A29 BCL2A1 ALKBH1 PYROXD2 WDR81 ATG9B PDE2A ACSL3 CROT MRRF STOM MYO19 BCL2 EPHA4 SIRT4 BCAT1 PDSS1 MGME1 C15orf62 G6PD MGST1 DUS2 RELA NOA1 ARIH2 ACSL1 TPPP BCL2L2 IFIT2 PARK7 RFK TMEM14B TYMP PPP6C TRMT10C FIS1 PET117 TMEM143 HELZ2 SLC25A32 SSBP1 RHOT2 GCDH BPHL BAD CREB1 SLC25A37 BCAT2 PI4KB DDX28 SFN AKR7A2 IFIT3 NCBP1 OXA1L HSD3B1 BOLA1 PLA2G4F DBI TFB1M DHRS4 NIPSNAP1 PPP2R3C MSRB2 DMGDH THG1L ASPNAT NUDT9 CCDC127 OXSM PPARGC1A MARK1 PCCB MRPL30 RB1 RPUSD3 METTL4 ACBD3 HSPA13 MTCH2 UROS ATAD3A PMPCB ABCB8 TSFM HSPA9 CHCHD7 STAT2 SLC25A48 HEBP1 PARL NDUFB10 ALKBH3 WDR45B ABAT UBE2J2 RAB40AL MTRF1L CAMKK2 MRPL39 SPATA19 AKAP10 SLC25A4 ABCG2 MRPL9 SDHA AK2 NDUFA11 COX8A MAP2K1 ETFDH DLGAP5 ABCB6 AGPAT5 LETM2 APEX1 PLN BCKDK BBC3 PEX11B HSD17B10 C19orf12 KDR C11orf65 SLC30A9 CYP11B2 CLUH TMEM11 DDX1 COX6C VPS13C RAD51C UBL5 HDHD3 FASTKD1 UQCRC2 URI1 LRPPRC ACOT11 STX17 DCTPP1 SLC25A22 OMA1 RNF144B MRPS23 FKBP4 NR3C1 PC ADCK2 BNIP3L TDRD7 TMEM177 ABHD11 TOMM22 CNP FADS1 NDUFV3 MRPL49 ABCD1 CDS2 ETFB GLYATL1 GPX1 RSAD1 TRAP1 USP30 NOL3 NBR1 PARS2 DECR1 NDUFAF5 UCP1 COXFA4L2 TIMM23 CPS1 ABCB10 PSMD10 PPRC1 NDUFB5 CRLS1 GPER1 PANK2 GGCT ALOX12 PI4K2A SNCA PKM PINK1 VHL SLC25A34 AVP MRPS16 PDHA2 DBT PERP UBE2L3 ACAD10 CHCHD6 XPC ETHE1 PPP1R15A SND1 GK D2HGDH ACADS METTL5 TMEM205 MX1 C2orf69 CYP27C1 GNPAT GLRX2 SNAP29 PARP1 DIP2A MYL10 NEU4 DHRS7B ACAD8 MTERF2 CDC25C BOLA3 COMTD1 SLC25A36 NDRG4 PLD6 IBA57 TOP3A POLDIP2 COX7A2 NDUFS3 ATAD3B ARF5 MRPL37 PRODH2 NT5DC3 ACSM2B SMDT1 CEND1 COASY FAHD1 BMF TRAF3IP3 SCO1 NUDT5 MOAP1 COX6B2 DNM2 NIPSNAP3B CPNE3 COX10 CYP2U1 FARS2 BOK GOT2 AK9 HLCS MMP9 MRPS7 SCCPDH CHCHD3 DYNLL1 COX8C MPC2 MAP1LC3B2 DOK7 MAPK14 MRPL42 RNF122 CRTC3 TIMM44 MTG2 VWA8 CBR4 TST LYPLAL1 FIBP GLUD1 FKBP10 TTC19 STARD13 MRPL16 HAP1 GRAMD4 PSMB4 OAT AASS NLRP5 H6PD SMARCD3 UQCC4 ISCU LDHAL6B UBA1 SLC8A1 SLC25A19 COX20 SDS GCAT NDUFB6 ABHD6 MRPL3 MDH1 GDAP1 PEX5 BRAT1 RDH13 NMT1 MDH2 SIRT7 WWOX MRPL40 TIMM21 MRPS9 MPV17 COX7B2 TRAK2 GLYCTK COA3 PPP3R1 TRAK1 NT5M NDUFA1 SARS2 PECR ECHDC1 GPAA1 CHPF ATP2A1 ACLY ACSS1 TP53BP2 DHTKD1 HSP90AA1 UCP2 LRRK2 GSTP1 CAT EXD2 SLC22A4 GOLPH3 WDR26 ZFYVE1 NME6 SLC25A23 GUK1 HADHB SARM1 TFB2M CMPK2 AGTR1 GIMAP8 FXN ENOSF1 SETD9 LETMD1 CLPX RPIA TMEM14A SLC11A2 NACC2 ADCK5 STAP1 ATPAF2 NIT1 SREBF1 MPC1 YJEFN3 SGK1 ATXN3 ESR2 DDX21 OGDHL MLXIP MRPS18A SOX4 ACSF3 IDI1 MGST3 SQSTM1 IMMT ACBD6 EARS2 MCCC2 KCNJ11 MRPL48 RAD51 NAIF1 SPATA18 HSPA5 PGR SLC25A18 PSEN2 DNAJC11 TP63 MIX23 HMGCS2 NDUFA10 HIGD1B ACE2 TOMM40 SPATA7 TIMMDC1 ECI1 DNAJA3 PNKD MACC1 AGBL4 CISD1 MTG1 MTO1 ALDH2 ACAT1 AKT2 ATPAF1 FZD9 SYBU CCR7 UQCRB ATG9A CASQ1 BLOC1S2 XAF1 ATG4D YWHAQ INF2 MRPS30 GTF3C4 TICAM1 COX7C HKDC1 ARL2BP AMBRA1 NDUFV1 TCAIM CISD2 PARP9 C5orf63 MMP1 ECHDC3 CHCHD1 PPM1B MRPL18 MRPS26 MRPL12 CLN8 HPS4 WDR35 AIFM1 PYCARD TOMM34 DHRS13 GCK SDHB ZBTB6 BCS1L DNLZ MARK2 IDH3B MRPL57 COQ2 NOL6 ETFA ABLIM3 RAP1GDS1 IFI6 LETM1 TFAP2C MTRFR SFXN4 FEN1 CHPT1 ZNF217 GSR EPAS1 IAPP ERAL1 MEF2A PIP5KL1 LIAS NUDT1 SNAP23 RSAD2 PTPMT1 CASP1 P2RY12 ECI2 BCO2 OCIAD1 PLAUR MSRA NDUFC1 SRI CRYAB TCHP STPG1 TBK1 CAMK4 AFG2A CYP27A1 TLR3 PRKAG1 OAS1 CYB5R1 COQ10A PPM1K UQCRFS1 LPIN1 TRNT1 PNKP OSGEPL1 SLC25A13 POU5F1 TRMT2B OPTN SIAH3 NSUN2 MRPL13 ARGLU1 DHRS1 P2RY1 FYN TRMU RNF185 CS TIMM8A JTB MAPK10 ERCC6L2 ATG2B UCP3 BNIP3 TOMM5 CYB5R3 QRSL1 BAK1 VAT1 PDHA1 ARMCX2 SLC25A28 DNAJC19 TMEM65 ME1 SMIM20 FABP1 TUSC3 SLC9A1 MICU1 PPOX SARDH RAB3A ATG3 PPP2R1A BNIP1 HCFC1 SLC27A1 NEB FASTKD5 WDR93 DCPS ASB9 TIMM22 MRPL19 PAGE4 LACTB NDUFA7 UQCR10 RUMY1 CLIC1 MAP1LC3B ADAM28 MCCC1 TMEM8B CYP11B1 HARS2 VAMP1 PUS1 MAPK1 COX18 HMGN5 NDUFAF7 TIMM10B THOP1 FDXR CA5B HPDL KLK6 HSPA1L DNAJC5 BLID MRPS5 MRPS17 MCL1 NDUFAF4 MRPL38 COX6B1 ASS1 NFU1 TRAF3 DHFR SLC4A5 STOX1 PRKAG2 PRKCD FUS TXNRD1 FASTKD3 SPRYD4 IREB2 ALDH1L1 PRDX6 FAM185A NDUFS5 SLC25A14 NMNAT2 TXN2 MTIF2 RNF31 SLC25A25 SAE1 CRTC1 IFI27L1 DHX36 MRPS24 STARD3 MTHFS PDSS2 AKT3 RIGI PHYKPL COXFA4L3 IRF7 SHARPIN SRC PIN1 APEX2 TXNRD2 NDUFA5 RHOT1 MID1IP1 COQ3 PNPLA4 FOXRED1 CYP27B1 DLD COX4I2 CMC2 MPG ATAD3C SLC44A1 CMC1 FBXO7 UBB NIPSNAP3A UXT APH1A CLPP PRDX2 CARS2 SLC8B1 MAPK8 ACOT7 LYRM4 YKT6 ME3 MYH7 HAX1 MTCH1 MMAB FECH

Column: 12672_2025_2462_MOESM3_ESM.xlsx-S4-Supplementary_file_2_S4_Univariate_cox_regression_analysis_of_differentially_expressed_mitochondrial-related_genes
Genes (86): CHDH SUCLG1 CDC25C HMGCL TAMM41 OSBPL1A AIFM3 TRAP1 DIABLO DUSP18 HIGD1A SLC25A6 NOX1 UQCRFS1 PLGRKT CYP11A1 ACSL6 P4HA1 CCDC51 DNAJC28 SUCLG2 ACOT11 ABHD4 BDNF SRI OLFM4 SDHB ACADM GRPEL2 NR1D1 TDRD7 UQCC4 SCP2 G0S2 PIP5KL1 CIDEA AGMAT COX5A RAB3A SLC25A24 MSRA TFAP2C EFHD1 PPP2CB DNLZ ABCD3 ABHD6 CHPF AKR1B10 PPARGC1A REXO2 MTUS1 MTM1 ATCAY HADH DNAJA3 CPT2 MIPEP MAPK12 CYB5A PAGE4 MRPS23 YJEFN3 COX19 GLYATL1 PRELID2 PRSS35 TFB1M NOL3 DDIT3 CLYBL ABHD5 DIMT1 CRYAB MPC1 DMPK NARS2 AGBL4 DECR1 UQCRC2 HSPA1A ADH5 ACADL MRPL37 ATP2A1 TERT
